Paper: PMC6497075
Source: Rummagene, which extracts columns of genes from supplementary tables. Genes are given as human symbols even where the study used another organism, and not in the table's order.

Column: v1.xml-Table_1-Gene
Genes (8): KCNC1 HTR2B RGS2 CREB1 RGS17 BDNF OPRM1 DRD2
